Paper: PMC9949178
Source: Rummagene, which extracts columns of genes from supplementary tables. Genes are given as human symbols even where the study used another organism, and not in the table's order.

Column: media-1.docx-1-Gene_name
Caption: and healthy donors, which showed that SOX17 mRNA level is decreased in IPAH patients(19) (**Supplemental Figure 1A**)
Genes (6): PLK1, CCNB2, E2F1, SOX17, CCNB1, CCNA2
